Paper: PMC5596937
Source: Rummagene, which extracts columns of genes from supplementary tables. Genes are given as human symbols even where the study used another organism, and not in the table's order.

Column: 12885_2017_3628_MOESM1_ESM.xls-Cancer_vs_Normal_up-Unnamed_22
Genes (499): MEST METTL24 CDK9 CTCF FOLR3 NOMO2 CCNDBP1 RETREG1 ZNF630 PRPF6 IDH2 GANC ZBTB43 APOBEC3G WDR11 RTP4 TNFSF14 POSTN MIF4GD SNAI2 APEX2 PDE4DIP AKAP7 GLG1 ZNF280D C2 CCL4L1 CTSH ITIH1 NTAN1 CCNJL KLF15 FUT8 PPFIBP1 ZSCAN5A CD9 TPP1 CTDP1 PTPN12 TMEM106A BMERB1 UBXN6 TMEM86A ERG ERH WIPI2 MSS51 CD99 VAC14 KRTAP5-8 CTDSP2 PCDHA2 ROPN1L SPATA6 ARHGAP30 IFNA7 TEK SMAP2 ZFP90 CAST SYBU WDR27 INTS11 TGFBR3 APOL1 BACE2 HBG2 EPS15L1 NRN1 NLRC4 GNB4 HPRT1 VSTM4 SPSB3 CD82 PRR4 ABTB2 EDA TNIP1 NRBP2 APEH VPS35L HHAT GALNT18 CTSA ZNF362 STAT4 ECM2 NPAS3 AMT GIMAP5 ANAPC5 OGFR FRMD4B DCTN4 APLP2 JPH2 LRRC57 FHOD1 ZNF18 ITFG2 AMN CTSS GMPR2 CATSPERE SLC30A6 RGPD5 GADD45G SLC25A45 FGFR1 PSMD5 GP9 TRIB2 GSDMB SLC45A3 CRYBB2 MYCT1 TBXAS1 LEPROTL1 CCL3L3 CR1L CFAP107 SCGB3A1 H4C12 APOL3 NID2 SYCE1L CTNND1 USH2A ABCG1 GIMAP2 GDI1 ITIH3 VPS26C SPATA20 PHLDB3 MCOLN1 SLC31A2 DEFA3 CAMTA2 FAM174B C10orf90 NOMO3 ATP5MC2 TXNDC5 CIRBP RPS29 PHC1 SEMA6D FABP3 CHI3L2 PRCP SLC27A1 SNX10 CD59 ATP1B4 GSTM4 ARMC9 PRMT2 COG4 THEMIS2 CCDC92 EPO EHBP1 TMEM229B DCAF5 SIK3 MED16 GYPE ALG1 C4B PLA2G4C PSEN2 MUL1 SRPRA EFNB1 TBC1D1 ARHGEF15 ARNT HAUS4 EFEMP1 FUZ C1QA NEK9 IPCEF1 OLFML1 HYAL1 AHSP NCLN SCN1B SMPDL3B CADPS NFE2L1 CAMK1D LOXL3 SCAND1 SERPINF2 SNX19 CTSB JAG1 LIPA NR1H3 RTF1 PPT1 NCKAP1L C1QTNF9 C1R THTPA DEFA4 MYO1F NOP53 PPP1CA MSR1 NPL ZFP1 CTDNEP1 RIN3 ACRBP FAM171A1 PPBP GP5 TMUB2 ARHGEF6 FHL2 GRIK1 BCL2L11 NCSTN HERC4 ZDHHC4 STX2 RASSF5 FZD8 HAS3 KXD1 ZNRF1 ZFYVE28 WWOX PML TOR1AIP1 ATP6V1B2 ZNF423 DENND2B GUK1 CTSL POMT1 FKBP5 P4HA1 ACP5 TMEM214 SMU1 GTF2IRD2 PARP2 PRORP RFTN1 ABHD17A AOX1 C1S TMEM39B TLN1 EEF1A1 SBNO2 MADD APOBEC3C FAM156A TMEM98 MORC3 PREB PDPN C2orf81 SEPTIN4 KNDC1 PREX1 C17orf67 NCF2 RET UBAP1 IL10 CAMP GSTM1 LPAR5 BANP STX16 BLTP2 ARL6IP5 MAPK11 PTGR2 GALC CCL3 UBQLNL INTS9 CTF1 SLC20A2 SEC23B PGM2L1 NONO CLEC7A SVIL CDKN2C OSCP1 BRWD1 CYB5R3 CCL28 SCIMP TTC32 GSTM5 EEF2 SLC35E2B RPL13 ACSM4 VASH1 WDFY3 PCDH12 KMT2C UBTD1 TTLL1 HDAC8 XPNPEP1 DDIT4 ABCB7 STOM CIAO3 PCDHGA12 MAX SSR4 USP11 AGTRAP TIE1 LDB2 TAB1 KIAA1191 DHX58 GBA1 ABHD2 ISLR ERGIC3 CYP2A7 NRGN RNF4 HAVCR2 TCEAL8 SULF1 CARHSP1 RNPEPL1 ENOSF1 NUAK1 MYD88 DHRS3 CLEC1A DDA1 IGFBP2 CA3 FGD5 CA11 CHRM4 RNF212 PPP5C PIK3AP1 COPS8 TMEM255B CRTC1 CNRIP1 NAPA RALGPS1 GABRA1 GHRHR LY6H KDM5D SPRN ADNP2 ST3GAL3 TLR5 GALNT11 H4C11 MPO SNAP23 PCDHGC3 GLUL DLST USP37 TGM2 WBP2 EGR1 GSTM2 HBD DIPK2A HBM BCAP31 ANXA6 PKD1 RPL3 GLB1 LURAP1 PRSS37 GAL HACL2 TYK2 LYRM9 DHX40 SIGLEC5 MDGA2 ADORA3 UROD PSAP PRDM2 IQSEC3 JAK1 BMPR1A BRAP FMR1 SPAG11B AMPD1 CDH23 FKBP15 LAMP1 NPR1 VCAM1 EHMT1 VGLL4 TCTN3 EIF3G AKT2 ICAM1 PRKX RUFY3 ZNF836 QRICH2 A2M MPP1 GGA2 EFNB2 FBXW11 PIM1 HSD17B14 PATZ1 SYNGAP1 TNFSF13 RAB34 SPG21 MS4A6E NHEJ1 NAGA PMEL GLT1D1 INSR ACTR1A COLGALT1 PROZ MRC1 CDK10 CRTAP TEX35 SH2D4A CIB2 TUBB8 PRKAG1 FGGY CPZ LMO2 CLEC4A TSPAN9 EEF1D C1QC TXNIP TSPAN4 KLHDC3 TBC1D2 GDI2 MS4A4A MDP1 MEIOB RHOBTB1 BCL7C MMS19 CYP27A1 SAA1 AIF1 ATG4B CCL3L1 SYMPK RABAC1 FBXL5 TIAM1 GTF2I RTN2 MMP14 GUCY1A1 SAA2 VSIG4 ING4 ERMARD PEX14 PF4 CIMAP1D CEPT1 LGMN FN1 ZKSCAN7 DCAF12 KRTCAP3

Column: 12885_2017_3628_MOESM1_ESM.xls-Cancer_vs_Normal_down-Unnamed_22
Genes (200): TOX3 ELOVL2 MMP17 SOCS6 MYEOV CCDC68 LDLRAD1 INTS14 REP15 KRT222 PEX19 STOX1 CATSPERD KRTAP10-10 ID1 TMEM95 SSX2B ERICH5 ZNG1B PALS1 CPA6 SENP3 EGF KLF5 RAD54B VSIG10 DENND5B DTNA BPIFA3 NAA15 OR13J1 BMP2 SLTM SIRPB1 NME1 SMN2 MIA2 CTAGE9 SPACDR TAF6 CAMK2B CTAGE6 USP12 CT47A10 OR6K2 CIZ1 TTR SPANXB1 RAD54L NPFFR2 RHOU BROX KIF21A WDHD1 ITGA7 ZNF438 BEST2 RFK ZBTB33 LGALS3BP YJEFN3 SPATA24 RNF128 GRIA4 CINP KRTAP19-8 CTAGE4 ZNF331 INTS8 LUZP4 SSPN CIMIP4 SGK1 STXBP5 TBL1XR1 PRDM9 ARHGEF35 ACSF3 ZNF569 PTPRS PLAAT2 IFRD1 MBD4 OR14A16 SELENOS ABCB4 TRIM15 CRB3 COL11A2 DHFR2 AKR1B10 HLA-DRB1 LGALS4 TNS2 WASHC2C FBXW10B RDM1 DCUN1D1 TRIM31 NOL6 ZNF680 KTN1 BCLAF1 SH3RF1 MRPL50 CARNMT1 USH1C CHFR TCOF1 TMEM92 KLRC2 SRGAP3 ENPP7 C6orf15 FAHD1 PSG3 DGKH DDX52 LRCH1 MS4A7 MEF2A WHRN CEBPZ APOA4 CDH23 YOD1 CFAP96 DKK4 PEBP4 TUBA3C MEPE EME1 ZNG1E CSTL1 GDF15 TMTC3 SLC7A6 SCYL2 NOX5 GTF2A1 LEMD2 ATP5MC1 ABCB1 GLI1 KRT8 BIN1 CPT1A NCOA4 MUC15 CSAG1 WNT9A NTS MRPL43 LIAT1 ZNG1A TRH ZNG1F ZNF678 NRXN2 PCDHGA2 HHIPL2 SIRAL2 CCDC181 PYGL PPIP5K1 UAP1 OR5AP2 INTS6 RBM33 OR52M1 WSCD2 MPZL2 CYP19A1 INSYN2A RBIS AKAP11 TAF4 GK ABCF1 EYA1 BIRC5 TSNARE1 EEF1D EYA4 SMAD5 C1D AQP10 MINDY1 CDCP1 ACBD5 AKT1S1 ZNF735 CT47B1 SHTN1 DNMT3A GNG4 SIGLEC14 FAM8A1 FAAH LYSMD1

Column: 12885_2017_3628_MOESM1_ESM.xls-Cancer_vs_Paracancer_up-Unnamed_22
Genes (129): DEGS1 C17orf67 PGRMC2 GBP3 POM121 TTLL5 SLC1A5 MTHFD2L CAST EDA IGSF6 ATP4A MFAP5 AMPD2 CD163L1 LUC7L TMEM255A PJVK GPR88 GSDMB ZSCAN20 LRRFIP1 GPR37L1 C1orf21 RPA4 LEMD2 NPHP4 EVI5L LURAP1 GSTM1 CDCP1 CD8A CA3 CYB561D1 CREG1 HPRT1 RMDN2 EFCAB5 SMC5 KLF6 CRYBB2 PURG POLR3B HBA1 UNC5C DBNL VCAM1 CBFB IL1R1 DACH1 CALB2 MME ZNF37A OR6N2 FKBP15 DNAJC15 TTC32 CHD1 TCF7 DERL3 CHRM4 SAA1 ZNF860 DIO3 AXDND1 GSTM2 RFX2 CATSPERE HBA2 CSRP1 ZBED11 UBQLNL HHAT MSI2 TNIK FNBP1 RABL2B PHTF1 ATXN7 SAMD12 SYNDIG1 AHSP GK2 NKX2-5 PI15 SRSF3 ACOT13 RAB33B IL36RN DENND2B AAAS HLA-DQA1 SP8 GSTM4 NFAT5 ABCG1 MEIOB DNAJC25-GNG10 PRMT6 CHURC1 LARS2 SLC37A2 CSNK1A1L ZNF514 IRAG2 BCL2L11 LGSN TCOF1 PCDHAC2 PDPN LRRC55 MAMSTR ABLIM1 IQCF6 ABCA1 RPL22L1 DMD TPD52 SCGB3A1 CCDC90B MYO3B INPP5F ADCY2 DISC1 KIR2DL4 SRPK3 FAR1 ZDHHC21 ANKRD42

Column: 12885_2017_3628_MOESM1_ESM.xls-Cancer_vs_Paracancer_down-Unnamed_22
Genes (312): SEC61A1 MED9 MPZL2 SLC25A3 EDAR IFRD2 SYCE3 PLA2G4C AGBL3 CITED4 RGL4 ENTR1 ZSCAN2 H2AC17 PKN3 SP4 PXMP4 CLBA1 MAB21L4 ARX SLC50A1 PTGER3 SENP3 RAB5IF ECE2 KRTAP19-2 PSMG4 NLRP11 OSBPL5 MASP1 TGM2 THAP5 C1orf74 SLC25A44 NAGPA NAA30 POLR1C ADIPOR2 CHST15 DHRS13 PODXL FITM2 PDGFRB TMEM92 EPOP TMPO ZNF592 BOLA3 EPHX4 ALG3 MOCS2 TATDN1 CENPO KLHL42 KRTAP27-1 OGG1 KRT8 SLC25A16 ZC4H2 ULK3 H2BC17 CLPTM1L OAS1 LANCL2 G0S2 SLC39A4 DAGLB MYL7 BRI3 CBX5 GSTT1 ORAI1 MBNL2 ABCD3 APOA4 LOC391322 IRF1 TIMM44 HMBS APOO PEPD NOC4L COA7 SIRT4 TEN1 RHCG RIPK4 BAIAP2 LRRFIP2 EMC1 CHLSN MSI2 TUBB2A MVD DAPK2 DDRGK1 NAT1 TIMM17B PITPNM2 SNX12 MRPS6 CD99L2 BID SLC19A1 TFF3 SREBF1 CAPN12 PDHX PLEKHH3 STARD4 DPP9 ARC ACSF3 MANEAL SLC6A8 SYN2 PLA1A PSMC4 AP5S1 GARIN5A TSPAN17 NR2C2 AP1M1 RDM1 CHADL ATP5MC1 KLHL25 ELOA DISP2 MTG1 JAML ARHGEF5 PSMA4 GPI ARMC3 HCCS PTCD1 GALR2 PPM1A LRRC8E SIGLEC14 LY6K DNAAF2 SRRD UBE2A FAT1 UNC93A SAC3D1 ANKRD39 NCBP2 SCO2 SUOX SCD TAF13 CGGBP1 OTUB2 ABHD2 ATAD3A KBTBD12 THNSL2 NOTUM GSDMD USP30 MOCOS PARL SERINC2 TP53TG3 RNLS PRKAR2A PRSS8 RNF128 COL9A3 TMEM70 APEH TMEM177 FBXL15 DOK7 H3C4 ASCL1 NLRP3 MPV17L FLCN RBM4 UBE2E3 H4C11 H3C6 FDPS FADS1 LY9 CKB RNF8 CHD5 PIAS4 ATL3 CYP3A5 LIAT1 DEFB1 ELOVL2 PPP1R27 POLD3 SQLE SLC39A12 FHIT KIF21A GRB10 FUT5 HES6 NAXE PCDHA2 TRAF2 ICMT H2BC5 KPTN DLAT SFI1 LHPP PLP1 OAS3 ATP5MG CLPB TM9SF1 HLA-DRB1 ZBTB41 PLIN2 SLC25A52 ANKRD16 CNNM2 TAP2 ACSS2 EMC9 PPP1R16A AMZ1 FDFT1 ACSS3 GTF2IRD1 TRIP13 MRPL14 CASZ1 SPINK6 MRPL12 DIO1 LRWD1 SREBF2 MLPH UBR7 WDR4 CLTB THEM6 IL22RA1 FAM3A MTX1 PGAP4 DCUN1D2 AIFM2 TMX2 EGLN1 SLC12A8 RPS27A SFT2D2 AK2 KDM4C LIMD1 NADK2 HUS1 HLA-DRB5 TICAM1 FASN CYB561D2 TIMM8A LGALS4 PPP1R15B CCNL2 H2AC11 ANO7 L3HYPDH DHCR7 HMGCR MARS2 SLC39A3 FGF21 OTX1 FGF1 MAGIX PPM1M COPG2 LTAP1 C21orf91 CLTA DLST RNF186 EEFSEC ERAP1 ERBB2 H4C15 ANXA6 WDR77 TDP1 NACC2 C19orf25 TIMM13 NSDHL SRR MAPKAPK3 PIGU MICAL3 LYPD6 SINHCAF BHLHE40 RPS26 ADM ULK1 ARMC10

Column: 12885_2017_3628_MOESM1_ESM.xls-Paracancer_vs_Normal_up-Unnamed_22
Genes (978): CYFIP1 USP30 UPB1 RRM2B SLC25A23 ALOX5AP ADRA1B AKR1A1 MEIS1 HIGD2A GLG1 ZNF292 ACAD9 TGFBR2 DNAAF3 CCM2 MED26 AP2S1 GTF2IRD1 IDH2 ING4 AMT PRPF19 TMEM222 CEP68 ZSCAN5A DGAT2 AKAP8L COQ8A GARIN5A ATP6V0E2 MBNL1 YARS1 SREBF2 RNF185 BACE2 STARD10 WDR46 AGFG2 GSTT1 TPP1 GADD45G EGFR UBAP1 GLUL CELF1 IL17RA RFESD CCRL2 PWP2 ANKH HERPUD2 MAPK10 FDPS SLC25A28 TEX264 ATP7B UBTD1 LY6H TUBB8 ENTPD5 YIPF1 PHF23 DDX41 TMEM9 ANAPC16 VPS26C ACSS2 DRC9 KBTBD12 USP11 ABCA2 SLC25A17 CYP3A5 STX2 ABHD14A SYN2 VCAN TMEM8B SRCIN1 SLC44A3 ZNF423 ABCD4 HMBS FAIM PLA2G12B NXNL1 SLC30A6 ATP6V1B2 TKFC KLHDC4 LY9 SUPT4H1 MOCOS MCOLN1 MYD88 MRPS16 THEM6 ELAVL1 SLC5A12 POLDIP2 TFCP2 TTLL1 PEX39 FMO5 FLCN FDFT1 KLHDC3 GALK1 DCAF5 GBA1 ISLR EMC1 CHN1 ANKS6 MNX1 ZNF3 NR1I2 GSK3A SHC2 GANC COX7A2L PITPNM2 WSB2 NBPF3 NDUFV1 UNC45A NOP9 ABCB7 TIMM8A SLC19A1 SDSL SCAND1 ATG4B SLC30A4 MDGA1 TAF6L PIM1 MAPKAPK3 DCAF12 ESAM FAM209B GSS TXNDC11 DEDD DRD3 ARHGEF15 OLIG1 NEK9 KRTAP9-4 WWOX SLC9B1 GRK5 JAG1 ST6GALNAC2 PRORP TLN1 PEX11B PHPT1 TIMM13 MRPS11 ERH INSIG1 NCSTN RPRML ADCK5 PSAP ZNF211 CARM1 NONO SLC12A8 TMEM39B RAB8A PRR5 ATP1B4 DDA1 PIK3IP1 RAB5B AGTRAP SNX1 ACOT9 CD59 TBC1D20 AP3S2 PSMD13 CLU RNASEH2C NR2E3 PRRC2A PIAS4 BST1 PDGFRB GUK1 LTAP1 AMZ1 SLC22A3 SERINC2 SIRPA SLC25A3 EIF3G LIPA SLC25A44 TIRAP SLC25A35 C4B HSD3B1 RPS6KA4 NFKBIB MCF2 TUBG2 PLP1 ZNF212 GDPD4 UBL4A MLX SLC35E2B EPHA1 ZG16B SLC16A10 PIEZO1 WNT8B ELOVL6 STX16 C6orf89 GLDC TSEN15 USP18 VRK3 BAD ELOVL1 FUT5 TJAP1 CHTF8 SMPDL3B TECR CCAR2 EGLN1 SMARCA4 NOMO1 SEC23B GUSB PI4KB NRBP1 MRPL52 POR UVRAG ANPEP MAEA ALG3 SEPTIN4 SERPINA10 NIF3L1 ASCC1 PCDHA2 SMIM29 INTS11 TGFBRAP1 POP7 PRKX FASN SIGMAR1 TRAPPC5 TMEM205 CGNL1 SLC49A4 PML JAK1 TRIB2 FCSK MYO18A PDCD1LG2 ANXA6 AGPAT4 COMMD7 MYCL SNX12 PLEKHH3 CSNK1E GMPPA WDR18 NOMO2 ORM2 TLR5 BMPR1A CALR CCDC92 CIAO3 NFKBIE FBXO25 GCKR UTS2R EEF2 RNF186 KCNK3 BIRC3 KIAA2013 NACC2 FBXW11 EXD2 PPIE SYMPK GDI2 LYRM9 ITPA TSR2 APLP2 PLCD3 SAMD8 EMC9 TFIP11 CNRIP1 GPD1 ACAD10 ALG1 EFNB1 MEPCE PRODH2 ITIH3 PDE4DIP TEAD2 UBXN6 FKBP5 ZDHHC4 FCAR WDR88 CYB561A3 EIF2AK2 BHLHE40 TMUB2 VAC14 RPP25L PLA2G4C BRWD1 ICAM2 IGSF8 MORC3 DPP9 NOMO3 NSMCE4A CADPS PDCD11 EMC6 UBIAD1 APH1A TGM2 ICMT HCCS TIAL1 DHRS3 SUFU SCD CDR2L HERPUD1 ANKS4B FECH TOR1AIP1 CBFA2T3 GLT1D1 ANGEL2 RBM23 TSPAN4 LBP TTC19 ZNF587 MRPL54 CCNL2 STARD4 MAB21L4 ATP8B2 C19orf53 KCNK4 FBXL16 SLC25A10 ZSCAN2 LZTS2 PRKAG1 TNFAIP1 TM9SF1 VPS18 ORAI1 DMAC2 LPP OSM CNNM3 CTNNA1 FBXO27 MSR1 HAX1 TMEM135 RTF1 CYB561D2 KDM4A IFNAR2 AMIGO1 PPP5C AP2M1 ABCC6 ABHD17A SMARCD1 ABHD6 NUDT22 BAIAP2 PPP6C APEX2 INTS9 STARD7 ZBTB43 RBM4B OGFOD2 SEMA6D FAM20C CTSA DDRGK1 SIK3 PIPOX CLPTM1L BLTP2 TMEM171 LASP1 SIPA1 APOBEC3A GHRHR ZDHHC16 COMMD9 RAB6B DEF8 PCTP CDS2 ABHD8 NUDT8 PAX3 PRKACG MUC1 GPR62 EPHB6 MAPK11 NPRL3 ZBTB42 ERAP1 P4HB TAP1 COL6A6 TCTN3 CTDP1 NDUFS1 PCGF5 BANP EEFSEC AARS2 STAMBP MCTS1 IQSEC1 PLXDC2 RTL8C ZNF511 AAAS SLC25A19 DIO1 ETNK2 FBXO21 ST3GAL3 TMED1 NAGA WRAP73 G0S2 CDK10 ACTR1A SUSD3 FBXL5 GNB1 RNPEPL1 ACP5 SPIN1 AUP1 PDXP PHB1 ERMP1 NSDHL FZR1 NVL ZNF592 SFXN4 KRT15 PRR5-ARHGAP8 MIEF2 RNF24 POLR1B SNAPIN PNKD AP5S1 PRSS8 ZFYVE1 MPP1 HDAC8 H4C12 TIPE1 UQCR11 ATP6V0A1 TACO1 COQ10A KRTAP9-2 GSDMC HYCC1 ZNF593 GYG2 RAB23 TNIP1 GIPC1 APBA3 LSR ALDOC OSCP1 YBEY CASZ1 SMAP2 SEC16A SPG21 NFE2L1 SLC38A8 PRXL2B SPECC1L SPNS1 HACL2 NXN UBE3B STARD8 NAA30 PPP1CA GLB1 LAMTOR5 MPST WDR5 PXDC1 SLC20A2 GPR153 PTGR2 MSMO1 MRPL24 REPS1 HPS1 CHCHD1 TTC38 LRWD1 BRAP KIAA1191 PLEKHB2 CA8 OSBPL5 DMAC2L KIAA0319L NUCB1 MMP11 TPCN2 DCTN2 FBXO42 PSEN2 DHCR7 TPM4 RAD23A RHCE TAX1BP3 PDE9A LGALS1 MMP28 PKIG GIMAP5 PRPSAP1 FAM174C ERF FGF1 MVB12B SLC17A5 PSTK NAPA KARS1 RBM4 NID2 ST6GAL1 ACTR5 TOR3A CAPRIN2 PARP2 LHPP CYP26A1 CTDSP2 APEX1 GATD3 SERPINE1 PQBP1 ZACN MLLT1 HNRNPL ARL6IP5 ABHD2 CEPT1 SEL1L SUPV3L1 NPRL2 SEC16B PTPRN SLC7A2 LAMP1 ZNF844 KICS2 MRPL45 SLC48A1 INPP5K SHMT2 BABAM1 ITIH1 TRIM28 FLVCR2 SIRT4 JDP2 ST7L DIABLO VPS4A THTPA POM121C TEX35 IRF3 BAAT RIPK1 GRIN3B DLST SLC12A7 RGPD5 USP37 ECSIT PEX16 SYNJ2BP PLOD3 DPP3 CTSH GMPR SH3GL1 RNF4 ANKRD9 SNX19 PRDX3 BMERB1 ZNF573 KMT2C ARC ZNF584 WIZ DPM3 MPDU1 NDUFB7 FAM151A PTPN12 ST3GAL1 ATP5MG TXNRD2 PCYT2 AKT2 F11R WIPI2 GPAM FASTKD4 PIH1D1 ASAH2B KLF10 SVIL MAT1A HLA-DRB5 SEZ6 MECR GMPR2 RNF14 WARS1 CAMTA2 TBXT PLEKHJ1 MYO16 ANAPC5 NDUFV3 APOL3 CLTA PARP16 CAMK1D OSGEP ACP6 CHST15 HPS6 CERS5 MXRA7 TCF7 MMS19 VAPB CYP7A1 MUL1 C1S POLE4 AMMECR1 PEX26 HDX RPLP0 CDH23 SLC16A1 RRAS UBE2A SLC16A3 SH2B2 TMEM11 GDI1 RNLS POMGNT2 PRPF6 COMTD1 TMX2 ZFAND2B AKAP7 SLC25A11 RAF1 GP9 RFTN2 KRTAP5-8 HUWE1 NPC1L1 SESN2 CERT1 CCT7 PYGL UBE2G2 CAMKK2 NHEJ1 PEX14 ATP5IF1 PTGFRN RPP14 MFHAS1 CYP17A1 PEMT SNX10 SRR RAB34 HYAL1 PATZ1 CITED1 FAM174B PKM APEH ATPAF2 SYCE1L PPP2R2D STAP2 ERG28 RPUSD2 ANKRD39 ATG4D TSPAN9 STAT3 AMFR EBP DENND2B BRF2 LEPROTL1 STOML2 NAT9 RNF213 UROS GHITM CTCF ERP29 GSDMD PRKAR2A LRRC47 SRD5A3 GRB10 CTSB FOLR3 CNPPD1 CPT1A TEX261 EPOP EVPLL ASMTL MARCHF6 ITFG2 XPNPEP1 TIE1 DNM2 AAR2 PCDHGA12 FGFR1 UQCRC1 UXT EOLA1 WDR1 NDUFB8 UBE2J2 NPR1 KLF15 SMIM12 ICAM1 MARCHF5 XKR8 HES6 ORM1 KAT5 ZNRF1 CCDC6 STK35 DBNL TPRG1L PXMP4 TCTA SRPRA SLC39A3 VASH1 RIPOR1 HSD17B14 GDPGP1 PKN3 ARNT LOC391322 PREB CA11 WBP2 FBXO6 SPATA6 TYK2 ZBTB45 PPP2R5B RETREG2 IQSEC3 ERGIC3 PREX1 PDXK SGTA AGL GPM6B ABCG1 PIGH NCLN ANKRD55 ECHDC3 FBXO7 HDGF ACP7 SNTA1 CNDP2 MED16 GALK2 APMAP SLC13A5 HIVEP2 AGMAT CIAPIN1 CUTA NR2C2 SWSAP1 IRF6 TP53INP1 AP1M1 SEC14L1 ZNF579 PEPD PGM2L1 MRPL43 PRAMEF19 ALDH9A1 FAM53B PPP6R1 RAD9A MAMLD1 CLCNKA EIF2B2 LGR4 NSUN4 SEC13 MAX CKB LRRC15 ZNF524 ASPSCR1 ADIPOR2 LPCAT3 RPUSD3 DYM CRYL1 EHMT1 PRDM2 KIF1C OGFR HAS3 ZFP90 H4C15 TMEM52 SLC66A2 PRB2 DPYSL5 RGS14 KCNB1 SNX21 ATOH8 COG4 FZD8 PNP TSPAN33 EEF1D IRF1 BCAP31 IL22RA1 DNAH9 AIF1L RIPK4 REXO4 EGLN2 PGAM2 CDC42BPB SCN1B ETHE1 C2 DNAJB12 PIGO TLE1 SAR1A CCDC71 MTG1 PPP1R26 LGMN SFT2D2 NAPSA ADAMTS5 INPP1 TIMM17B EMC10 TUBGCP2 IPO5 ARL4D FAM3A TMT1A ALG12 ARSL PLPPR1 TMEM214 PGF CDH15 CTNND1 TEN1 TTBK1 RPS26 PNPLA4 ZNF200 H4C11 KDM5D RRH SPATA20 RASSF5 MRC1 GPHRA GGCX CLMN GALNT18 RHBDD2 ASAH1 DHRSX RHOD ACOT4 A4GALT RTEL1 PPT1 TMEM250 CACFD1 CLCF1 CELF5 GET4 ABTB2 TRAPPC3 ELMOD3 LRRC57 STIM1 EFNA1 SAA1 TXN2 CLEC4A

Column: 12885_2017_3628_MOESM1_ESM.xls-Paracancer_vs_Normal_down-Unnamed_22
Genes (483): CT47B1 CARD16 GEN1 RHOU EYA1 SREK1IP1 CD33 DDX18 ZNG1A ACAD10 SPINK4 ARHGEF28 KLF1 PNLIPRP1 USP47 ERP27 LMX1A GYS1 NLRP9 EYA4 ANXA1 NSA2 WSCD2 PLAAT5 SCN2B DNAJC15 CFAP206 PLA2G12A DAXX CD36 XRCC3 SCAMP5 MAP7D3 DDX46 ZNF254 NIN RHBDD1 PHF11 RGS20 BEX5 ABLIM1 DNTTIP2 CBX8 WASHC2C LEMD2 MIDN NOL6 STAG2 CAND2 SMAD5 PDLIM3 CHURC1 GPATCH2 BMP3 OR1J4 RBM41 STAM2 CTBP2 POM121 PCNP CT47A10 UTP3 RBM39 MBD3L2 MAGED4B TH CLEC2B SLC45A4 HNRNPDL ATP2B4 TENM2 IL4I1 RFX1 LY75 NFE2 SLC1A5 KRTAP10-10 SRGAP3 KCTD12 KTN1 MEF2A FAM186B SLC9C2 CATSPERD ZNF185 GPR17 GART ZNF680 TGDS RNF135 NUP214 CDK5R1 LAMA3 PDCL CACNB4 BPIFA3 F3 EIF2A HSPB6 AMPD2 JHY ARL5A NOX5 APC TAF6 KLF5 PLAT PSG6 OR10G2 ARMCX2 TNK1 VEPH1 HSF4 CCDC81 NRXN2 SAMSN1 SDCBP TSC2 IGIP GRIA4 RABL2B ZMYND8 RSF1 GH1 MARK1 SLCO1C1 TOX3 ARHGEF26 SIRPB1 USP12 SLC25A27 XAGE2 EDDM3B IKZF4 SP8 MSI2 ARHGAP42 DCUN1D1 PTPN22 NDUFA5 ZNF267 CINP SERPINA9 AP4M1 MME ELK3 CCDC186 KRT18 WNT9A RAB21 TCOF1 MRPL43 CIZ1 CASP1 TBL1XR1 NAV3 CPA6 CYP19A1 MAX ARHGAP9 ITGA7 SUPT20HL2 KIF2A RUFY2 TMEM263 KATNAL2 KCNK15 ADH6 HPCAL1 ZNF674 IWS1 FOXB1 CCNH MED7 PTPN20 SPRR2G PCDH9 GBP3 ZNF721 NUDT6 OFD1 CYB561D1 ZC3H15 C6orf141 AXDND1 UCHL3 SCLT1 SOX21 DYNC1I1 POM121L12 ARSG APAF1 MEPE HPF1 DCP2 RRM2B CCR4 MAP4K4 LRRFIP2 ZNF638 CDC16 KCNS1 ZFP57 MAGOHB NFIL3 ADAM21 PCDHGA2 MAMSTR FKBP1B ADCY2 DMBX1 ZNG1F ERI2 N4BP2L2 OR4F21 NR2F2 PPP2R3A SMC5 GATA4 CD8A FRG1 SRSF8 DDX6 SORBS1 JADE1 SSC4D FAM241A OTUD6A SIRT5 OMA1 FAM133B KCNMB3 MRO BDKRB2 GPX1 CFAP36 FLG2 TMF1 FXYD4 INTS14 LRBA YJEFN3 DGKH C1QTNF3 SLC24A2 ACSL6 TMTC1 RAET1L NUCB2 PPT2 C1orf21 CEBPZ ZBTB33 MBD2 KRTAP5-4 TTLL5 FZD5 RIOK2 TNS2 NACA2 RORA ZCCHC10 NEMF STUM DIP2A GPBP1 POFUT2 DENND5B SZRD1 ITGB6 CBFB OR2AG1 ACRV1 TMEM95 TMLHE ANKRD49 ANKRD36B SLTM TRIM36 FAM8A1 PURB PTPN7 TMEM126B ACTR2 MACF1 IQCF6 ZNF14 FAM107B DCT UBE2QL1 HSD17B4 HENMT1 HNRNPA3 MAPK4 INTS8 FOXN3 CNTRL NKX2-5 UFM1 TLE2 RAD54L TMEM217 EPM2AIP1 ZNF860 RNASEH2B MAGEE2 CXCR1 TOMM20L LUC7L3 GABRA5 RPE SPCS3 HBE1 CP GDAP2 GTF2A1 FST TENM1 GRIK2 ZNF302 LILRB5 RAP2A CCDC90B IL24 PRSS23 RBM26 BCAS2 ABITRAM ABCA4 RESF1 SRPK3 ING2 XCR1 FPR3 NIPSNAP2 SELENOT KRTAP19-8 CFAP263 C1orf210 CCDC181 AKAP6 PURG SNX2 C1D ERICH5 STK40 AMOT CDCA5 IFI16 EME1 CDH23 NCR2 RBIS DBNL FRG2B IRAG1 ACSF3 RFX6 OR2A1 ASCC3 ABCA1 SPANXB1 PPIP5K1 UTP14C STXBP3 NLGN4X CEP63 INTS6 TAX1BP1 IL1RN CHFR TRIM17 DOCK10 CEP170 SSB OR13J1 CDCP1 RYR2 GPALPP1 IL1R1 GHDC OR56A3 KIAA1217 KANSL1 CSAG1 ZNF100 UAP1 HHIPL2 RASSF5 RNF220 CLEC2D LYSMD1 INPP5F MPZL2 LDHB RPL22L1 RWDD3 DUSP10 ZNF438 EHMT2 EXOC8 SLC13A3 RFK PSIP1 PGRMC2 FKTN GAB2 TRMT5 NLRP12 KCNK17 NAB1 FOXH1 LRRC39 IGLL1 TAF15 KIAA0319 C8orf74 LYSMD3 SIRAL2 TROAP FZD6 SPATA46 ABHD16A HLA-DQA1 ALG8 PLEKHG6 ARF6 TMEM255A XPO1 ABCG1 TNP1 ABLIM2 USP7 PELI1 LRIG3 RBAK CCDC68 GPR37L1 CRB3 GRID1 UTS2 GPR162 BCLAF1 SAMD12 AGGF1 RANBP9 KLK4 LCE6A ZNF277 PEX19 C4orf36 SSX2B LZTFL1 LUC7L ZNG1B TAC4 CYFIP1 FAAH ZNF385A LILRA4 ABHD13 NPY2R CEACAM6 BCL11A APLF MINDY1 CD44 DYSF AIFM1 PEBP4 EZH2 MECOM TSNAX OPCML ACBD5 ZNF678 CTAGE6 SGK1 PALS1 CD300LG SSPN CIMIP4 SUMO4
